Paper: PMC8066727
Source: Rummagene, which extracts columns of genes from supplementary tables. Genes are given as human symbols even where the study used another organism, and not in the table's order.

Column: diagnostics-11-00601.nxml--Protein_Expressed_in_Each_Group_of_TMJ_Synovial_Fluid_Sample
Caption: present in TMJ discs, collagen type IV, VI, XII and XIV were also identified (**Table 8**)  Types of collagen identified in each TMJ disc groupCodeCOL12A1COL14A1COL6A1COL6A2COL6A3
Genes (66): A2M, ANXA5, APCS, APOH, ARHGAP21, CFH, CHD8, CILP2, CNOT6L, DAGLA, DPYSL2, DPYSL3, DYM, DYNC1H1, ENPP3, FGFR2, GPSM2, GPX3, GSTP1, H2BC1, H2BK1, HSPA1A, HSPA1B, HSPA1L, HSPA2, HSPA8, IGL, IGLL1, IGLL5, IRF7, KALRN, KBTBD11, KERA, KRT18, KRT7, KRT8, KRT84, LOC400499, LRRC9, MAP3K7, MFAP5, MYL6B, NCKAP5, NRK, PCM1, PCOLCE, RAD54L, RDH5, RET, RFX1, RICTOR, RIMBP3, RUFY2, SERPINC1, SERPINF1, SESTD1, SNRNP200, SVOPL, TEFM, THBS3, TNC, TRIO, TUBB1, USP42, WBP1L, ZZEF1

Column: diagnostics-11-00601.nxml--Unnamed_2
Caption: present in TMJ discs, collagen type IV, VI, XII and XIV were also identified (**Table 8**)  Types of collagen identified in each TMJ disc groupCodeCOL12A1COL14A1COL6A1COL6A2COL6A3
Genes (37): AFTPH, AKAP13, ALDH3A2, ANKRD44, ANKRD52, ARMH3, CCDC88A, CLUH, COL4A1, DOCK10, DTHD1, ERAS, ERBIN, FLNA, GOT1L1, HHLA1, KDF1, L1CAM, MARK1, NEIL3, NOL8, NUFIP1, NUMA1, PARP10, PCDHA4, POLD1, POM121L2, PPFIA1, PPFIA2, PRR14L, PTPN7, RASSF10, RPS6KA6, TRIO, TSC1, UPK3A, UROD

Column: diagnostics-11-00601.nxml--Unnamed_6
Caption: present in TMJ discs, collagen type IV, VI, XII and XIV were also identified (**Table 8**)  Types of collagen identified in each TMJ disc groupCodeCOL12A1COL14A1COL6A1COL6A2COL6A3
Genes (5): ENO1, ENO2, ENO3, RPL7L1, SHLD3

Column: diagnostics-11-00601.nxml--Unnamed_10
Caption: present in TMJ discs, collagen type IV, VI, XII and XIV were also identified (**Table 8**)  Types of collagen identified in each TMJ disc groupCodeCOL12A1COL14A1COL6A1COL6A2COL6A3
Genes (17): ATP5F1B, GFAP, KRT3, KRT5, KRT6A, KRT6B, KRT6C, KRT75, KRT76, KRT78, KRT79, KRT81, KRT83, KRT85, KRT86, PKM, TTBK2

Column: diagnostics-11-00601.nxml--Protein_Expressed_in_Each_Group_of_TMJ_Disc_Sample
Caption: present in TMJ discs, collagen type IV, VI, XII and XIV were also identified (**Table 8**)  Types of collagen identified in each TMJ disc groupCodeCOL12A1COL14A1COL6A1COL6A2COL6A3
Genes (65): ABCC9, ACSS3, AFG2A, AGO4, AMBP, ANKRD17, ARHGAP35, ARHGEF10, ATAD2B, BCAS2, CARNS1, CCDC187, CDCP1, CDH3, CHD7, CHD8, CHD9, CSTF2T, ECH1, ELAVL3, EML4, FARP2, FBN1, GALK2, GPR162, GPRASP1, IKBKE, INS, IRF2BPL, ITGA6, KRT26, LEMD2, MAP3K21, MDGA1, MMP10, MMP27, MMP3, MOS, MYL6, MYO7B, NT5E, OLFML1, PGM5, PHKA2, PLA2G7, POR, RANBP17, RGS22, RIF1, RTN4, SARS2, SEPHS2, SLFN13, SLK, SPATA20, SPTA1, SQLE, STIL, TACC2, TAP1, THADA, THBS3, UQCRC1, VWA3A, ZNF333

Column: diagnostics-11-00601.nxml--Unnamed_4
Caption: present in TMJ discs, collagen type IV, VI, XII and XIV were also identified (**Table 8**)  Types of collagen identified in each TMJ disc groupCodeCOL12A1COL14A1COL6A1COL6A2COL6A3
Genes (77): ACTN1, ACTN4, ACTR3, ADAM10, ADSL, ALDOA, ALDOC, ANKMY1, ANXA5, ANXA6, ASXL1, ATP2C1, BLOC1S1, BRCA2, CABP5, CACNA2D3, CCDC18, CDC20, CENPF, CFAP20DC, CNTN1, COQ8B, CTNNA3, DPYSL2, EHD2, EYS, F13A1, GOLGA4, GSTP1, H3-3A, H3-3B, H3-4, H3-5, H3-7, HEATR6, HPX, HSP90B1, HSPA1A, HSPA1B, HSPA1L, HSPA5, IGFN1, INF2, L3MBTL4, LMNB1, LMNB2, MFAP5, MRPL50, MS4A6A, MUC4, MYH14, MYL6B, NEK10, PAK3, PAPOLA, PAPOLG, PDIA3, PDLIM4, RALBP1, RNF213, SBF2, SERPINF1, SERPINH1, SLC4A5, SLIT2, SMPD3, TAPT1, TBX22, TDRD1, TENM4, THBS1, TJP2, TTR, UBP1, WHRN, ZNF155, ZNF221

Column: diagnostics-11-00601.nxml--Unnamed_8
Caption: present in TMJ discs, collagen type IV, VI, XII and XIV were also identified (**Table 8**)  Types of collagen identified in each TMJ disc groupCodeCOL12A1COL14A1COL6A1COL6A2COL6A3
Genes (21): ACAN, APOH, BRD3, CLTC, COL1A1, COL4A6, DNAH8, EEF1A1, EEF1A2, HMCN2, HSPA2, HSPA8, HYDIN, IGL, IGLL1, IGLL5, MIS18BP1, MYO15B, POSTN, SERPINA9, VTN

Column: diagnostics-11-00601.nxml--Unnamed_12
Caption: present in TMJ discs, collagen type IV, VI, XII and XIV were also identified (**Table 8**)  Types of collagen identified in each TMJ disc groupCodeCOL12A1COL14A1COL6A1COL6A2COL6A3
Genes (119): A2M, ABI3BP, ACTA1, ACTA2, ACTB, ACTBL2, ACTC1, ACTG1, ACTG2, ALB, ANXA1, ANXA2, APCS, APOA1, ASPN, BGN, C3, CILP, CILP2, CLU, COL12A1, COL14A1, COL6A1, COL6A2, COL6A3, COMP, DCN, DES, DMD, DPT, ENO1, ENO2, ENO3, FBLN1, FGA, FGB, FGG, FLNB, FMOD, FN1, GAPDH, GPX3, GSN, H2BC1, H2BC11, H2BC12, H2BC12L, H2BC13, H2BC14, H2BC15, H2BC17, H2BC18, H2BC21, H2BC26, H2BC3, H2BC5, H2BC9, HBA1, HBA2, HBB, HBD, HBE1, HBG1, HBG2, HBZ, HP, HPR, HSPB1, INA, KRT7, KRT8, KRT84, LGALS1, LMNA, LUM, MFAP4, MFGE8, MYOC, NEFH, NEFL, NEFM, OGN, POTEE, POTEF, POTEI, POTEJ, PPIA, PRDX1, PRDX2, PRELP, PRPH, RPL7L1, S100A10, SALL3, SERPINA1, SHLD3, SLC4A1, SOD3, TF, TGFBI, THBS4, TNC, TNXB, TUBA1A, TUBA1B, TUBA1C, TUBA3E, TUBA4A, TUBA8, TUBB, TUBB1, TUBB2A, TUBB2B, TUBB3, TUBB4A, TUBB4B, TUBB6, TUBB8, TUBB8B

Column: diagnostics-11-00601.nxml--Synovial_Fluid_Sample
Caption: present in TMJ discs, collagen type IV, VI, XII and XIV were also identified (**Table 8**)  Types of collagen identified in each TMJ disc groupCodeCOL12A1COL14A1COL6A1COL6A2COL6A3
Genes (27): A2M, ADH1A, ALDH1L1, ANXA1, ANXA2, APCS, ASPN, BGN, C4A, CILP, CLU, COMP, DCN, ENO2, ENO3, FMOD, FN1, GPSM2, HPX, IFT122, KRT18, MAP3K7, MYO6, PRDX1, SERPINC1, SERPINH1, SMPD3

Column: diagnostics-11-00601.nxml--Disc_Sample
Caption: present in TMJ discs, collagen type IV, VI, XII and XIV were also identified (**Table 8**)  Types of collagen identified in each TMJ disc groupCodeCOL12A1COL14A1COL6A1COL6A2COL6A3
Genes (67): ACAN, ACTN4, ADAM10, AKAP13, AMBP, ANXA1, ANXA2, APCS, ASPN, BGN, C3, C4A, C4B, C4B_2, CCDC88A, CILP, COL12A1, COL14A1, COL1A1, COL1A2, COL4A1, COL4A6, COL6A1, COL6A2, COL6A3, COMP, COQ8B, ENO1, ENO2, ENO3, ERAS, ERBIN, FN1, HPX, HSPA1A, HSPA2, KRT6A, KRT7, LUM, MFAP4, MFGE8, MMP10, MMP27, MMP3, NEK10, OGN, PARP10, PDLIM4, PLA2G7, POSTN, PPFIA1, PPFIA2, PRG4, PTPN13, PTPN7, SEMA4F, SERPINH1, SOD3, TGFBI, THADA, THBS3, TNC, TNXB, TTR, UPK3A, VCAN, VIM

Column: diagnostics-11-00601.nxml--Unnamed_9
Caption: present in TMJ discs, collagen type IV, VI, XII and XIV were also identified (**Table 8**)  Types of collagen identified in each TMJ disc groupCodeCOL12A1COL14A1COL6A1COL6A2COL6A3
Genes (5): COL12A1, COL14A1, COL6A1, COL6A2, COL6A3
